Paper: PMC12371706
Source: Rummagene, which extracts columns of genes from supplementary tables. Genes are given as human symbols even where the study used another organism, and not in the table's order.

Column: Supplementaryfile1.xlsx-Biomarkers-HGNC_Name
Genes (24): CCL2 CCL3 CCL4 CD69 CDH5 CRP CSF2 CXCL8 F2 GZMB ICAM1 IFNG IL10 IL1B IL2 IL2RA IL4 IL6 IL6R PRF1 SELE TNF VCAM1 VWF
